Source: Rummagene, which extracts columns of genes from supplementary tables. Genes are given as human symbols even where the study used another organism, and not in the table's order.

Genes (7): CD36 CNNM3 ITGB1 PHB2 SLC1A5 SLC7A1 SLC7A5
Column: DataSheet2.pdf-0-Gene

Paper: PMC12507909
